Paper: PMC3853772
Source: Rummagene, which extracts columns of genes from supplementary tables. Genes are given as human symbols even where the study used another organism, and not in the table's order.

Column: 1479-5876-11-260.pdf-7-Gene
Genes (27): ACAN, ACTN1, APOA2, APOD, ARPC3, CNN1, CNN2, CNN3, COL14A1, COL16A1, COL3A1, COL6A1, CRIP2, EMILIN1, FBLN2, FLNA, GC, ILK, LUM, POSTN, THBS1, TPM1, TPM2, VCAM1, VCAN, VCL, VIM

Column: 1479-5876-11-260-S1.docx-0-Entry_Name
Caption: with a Protein Score (Confidence) > 95% and using local false discovery rate analysis >**1**  Additional file 1: Table S4Cellular identified proteins using LC- MS/MS approach  Click here for file
Genes (179): A1BG, AAMDC, ABI3BP, ACAA1, ACTA1, ACTB, ACTC1, ACTG1, ACTN1, ACTN4, ADH1B, ADH5, AHSG, ALDOA, ANXA1, ARPC2, ARPC3, ARPC5, AZGP1, BAG3, BCAM, CALD1, CAP1, CAP2, CAPG, CAPZB, CAVIN1, CD14, CD59, CDC37, CLIC4, CNDP2, CNN1, CNN2, CNN3, CPXM2, CRIP1, CRIP2, CSRP1, CSRP2, CUTA, CYP21A2, DCTN2, DDAH2, DMD, EEF1A1, EEF1B2, EEF1D, EEF2, EFHD1, EHD2, ERVMER34-1, FHL1, FHL2, FLNA, FLNB, FLNC, FRZB, FSCN1, FSTL1, GPX3, GRN, GSTP1, HAGH, HCLS1, HRG, HSPA5, HSPA8, HSPB1, HSPB6, HTRA1, IL6, ILK, ITIH1, ITIH2, ITIH3, ITIH4, KLKB1, KTN1, LASP1, LBP, LDHA, LDHB, LMCD1, LMNA, LMOD1, LPP, LSP1, MAP1B, MAP4, MCAM, MGP, MIF, MPRIP, MT-CYB, MTPN, MYH10, MYH11, MYH9, MYL6, MYLK, MYOZ1, NME2, NPC2, NPM1, ORM1, P4HB, PARK7, PARVA, PAWR, PDE5A, PDIA3, PDIA4, PDIA6, PEA15, PEBP1, PEPD, PGAM1, PGK1, PGM1, PGM3, PGM5, PLEC, PLTP, POMC, PPIA, PPP1R12A, PPP1R12B, PRDX1, PRDX2, PRDX5, PRDX6, PSME1, PSME2, PTMS, PYGB, ROCK2, RRBP1, RSU1, RTN4, S100A6, SAA4, SCRN1, SELENOP, SEPTIN9, SERPINA3, SERPINE1, SERPINF2, SNX18, SPAG1, SPTAN1, SPTBN1, STIP1, STX7, SVIL, SYNM, SYNPO, TBCA, TES, TJP2, TKT, TLN1, TNS3, TPD52L2, TPM1, TPM2, TPM3, TPM4, TPT1, TXNRD1, TYRP1, UBA1, VAPA, VASP, VAT1, VCAM1, WDR1, XPNPEP1, ZYX

Column: 1479-5876-11-260-S2.docx-0-Entry_Name
Caption: stringent criterion to avoid false positives (Additional file 1: Table S4 and Additional file **2**)  Additional file 2: Table S5Extra cellular identified proteins using LC- MS/MS approach  Click here for file
Genes (58): APOA1, APOA2, APOA4, APOB, APOC1, APOC2, APOC3, APOD, APOE, APOH, APOL1, APOM, C6orf58, CALR, CD44, CD5L, CFB, CFHR1, CFHR3, COMP, CSPG4, DCN, DEFA1, EFEMP1, FBLN1, FBLN2, FBLN5, FBN1, FN1, GPC1, GREM1, IGFBP2, IGFBP6, KNG1, LAMA5, LAMB1, LAMC1, LPA, LTBP2, LUM, MFAP4, MMP2, MMP9, PGS1, POSTN, PRELP, PROS1, PTX3, SERPINA1, SGCE, SIRPA, SLC25A6, THBS2, THRB, TIMP1, TNXB, VCAN, VWF
